Paper: PMC6293323
Source: Rummagene, which extracts columns of genes from supplementary tables. Genes are given as human symbols even where the study used another organism, and not in the table's order.

Column: 41398_2018_319_MOESM2_ESM.xlsx-Supplemental_Table_5-Supplemental_Table_5_Topological_properties_of_genes_in_the_GeneMANIA_network
Caption: We also used brain tissue from the parietal cortex from sporadic FTLD-TDP (n = **1**)  Supplemental Tables 1-12
Genes (82): ACACB AGRN AMPH ATP1B1 ATP6V1A ATRNL1 BEX5 BTBD8 CADPS CALM1 CD200 CDH23 CEP15 COL6A1 CROCC CSRNP3 CTNNA2 CYRIA DCLK1 DNAJC6 DOT1L EPHA5 ERC2 FGF14 GABRB2 GABRG2 GAP43 GLRB GNG2 GOLGA8O GRIA2 GUCY1B1 HELZ2 INPP5F KIFAP3 LAMA5 LRRN3 LTBP3 MAMDC4 MAP2 MAPK10 MAPT MLLT11 NAP1L2 NAP1L3 NAPB NECAP1 NFATC4 NINL NRBP2 NSF OBSCN PAK3 PCSK1 PGM2L1 PLEC PREPL PRKACB PTPRN2 RAB27B RAB3C RAB9B RCAN2 RGS7 RTN1 SCAMP1 SCG3 SCG5 SGIP1 SH3GL2 SLC12A7 SNAP25 SNAP91 SNCA ST8SIA3 STMN2 STXBP1 SYT1 TAGLN3 TBR1 VSNL1 VSTM2A

Column: 41398_2018_319_MOESM2_ESM.xlsx-Supplemental_Table_7-Supplemental_Table_7_Raw_read_counts_for_GABA_receptor_genes_Mean_SEM
Caption: We also used brain tissue from the parietal cortex from sporadic FTLD-TDP (n = **1**)  Supplemental Tables 1-12
Genes (8): GABRA2 GABRA4 GABRA5 GABRB1 GABRB2 GABRB3 GABRG1 GABRG2

Column: 41398_2018_319_MOESM2_ESM.xlsx-Supplemental_Table_9-Unnamed_7
Caption: We also used brain tissue from the parietal cortex from sporadic FTLD-TDP (n = **1**)  Supplemental Tables 1-12
Genes (5): CYRIA DCLK1 GABRB2 NSF OBSCN

Column: 41398_2018_319_MOESM2_ESM.xlsx-Supplemental_Table_10-Supplemental_Table_10_Genes_Differentially_Expressed_in_AD_SCZ_BD_and_ASD
Caption: We also used brain tissue from the parietal cortex from sporadic FTLD-TDP (n = **1**)  Supplemental Tables 1-12
Genes (442): A4GALT ABCC2 ABCD2 ABHD4 ACADSB ACSL1 ADAMTS2 ADAMTSL3 ADAT3 AEBP1 AGFG2 AHI1 AKT1S1 ALDH1A3 ALKBH3 ALKBH8 AMACR AMY2B ANGPT1 ANGPTL4 ANXA2R AQP1 ARAP1 ARG1 ARHGEF40 ARL6IP6 ARMCX5 ARSG ARSI ASAH2 ASCL2 ASXL1 ATF3 ATF5 ATF7 ATOH8 ATP12A ATR ATXN3 BACE2 BAG3 BAX BBOF1 BCAR1 BCL6 BIRC7 BLTP3A BOK BRI3 C1QTNF5 C4A C4B CA2 CARHSP1 CCDC102A CCDC86 CCL2 CCPG1 CD180 CD44 CD82 CDC42EP1 CDC42EP2 CDK2AP2 CDKN1A CDKN1C CERS1 CERS2 CERS4 CFAP221 CFAP263 CHML CHRNB1 CHST6 CIP2A CLDN15 CLMN CLN3 CLN8 CNPPD1 COQ8B CRB2 CRYAB CSF1 CTDSP2 CYP2E1 DDIT4 DDIT4L DDX39A DHX57 DNAH3 DOHH DOP1A DPP3 DPYSL5 DUSP4 DUSP9 DYNC2LI1 EFCAB3 EFHD1 EGLN1 EHD1 EMILIN1 EML6 EMP3 EVC2 EZR FAAP20 FAM162A FAM167B FAM181A FAM187A FAM222A FAM89A FBXL7 FBXO9 FGF23 FIBCD1 FOS FOXJ1 FOXO1 FOXO4 FREM1 FZD5 GABRR2 GAREM2 GCC2 GCN1 GEM GFAP GIPR GIT2 GLTP GPALPP1 GPATCH2L GPCPD1 GSAP GSTA4 H4C9 HACD4 HCRTR2 HERC6 HILPDA HMBOX1 HMG20A HMG20B HMOX1 HNRNPA2B1 HNRNPH3 HNRNPM HPN HSPA1A HSPA6 HSPB1 HSPB7 HSPB8 ICA1 ICA1L ICAM1 ID3 IFT140 IGFBP5 INSR IQCB1 IQCH IRAK2 IRF2BPL IRS2 ITPKB ITPRIPL2 KCNE4 KCTD21 KEAP1 KIAA0825 KIAA1958 KLF15 KLHL14 KLHL21 KRABD5 KSR1 LARP1B LDLR LIPJ LITAF LOXHD1 LRATD2 LRP10 LRRC1 LRRC40 LRRC49 LSS LTBP1 LY6K LZTS2 MAD2L2 MAEL MAFF MAP3K13 MAPKAPK2 MARCHF8 MED25 METTL25B MEX3A MID1IP1 MINDY1 MIS18BP1 MIX23 MPO MPPED2 MPST MRPL32 MRPS25 MT1A MT1M MT1X MT2A MTBP MTF1 MYADM MYBPH MYL11 MYOZ2 NACC2 NAGK NAGLU NDUFA5 NDUFAF7 NEK10 NFATC1 NFKB1 NFKB2 NFKBIA NGFR NKX6-2 NLRC5 NSMAF NUDT6 NUP210L NUP42 NUPR1 OLFM4 OR52H1 ORMDL1 OSM P2RX7 P2RY2 PCNX2 PCSK1 PDCD5 PDE10A PDE7B PDLIM4 PEDS1 PELI1 PENK PEX6 PFKFB3 PFKFB4 PHF13 PHF19 PHGDH PIM3 PIRT PITRM1 PLCB3 PLEKHF1 PLIN3 PLOD3 PLPP2 PLPP4 PLXNA3 PLXNB1 PML PMS2 PNPLA6 POLD1 POLDIP3 POLR2H POLR3F POR PPP1R13L PPP2R1B PRAF2 PRC1 PREX1 PRIMA1 PRMT2 PSAT1 PTOV1 PXDC1 PXDNL PYGO2 QDPR QSOX2 RAB29 RAMP1 RASAL3 RASL12 RBM38 RELA REM2 REPS1 RGS19 RHNO1 RHO RHOD RINT1 RNASEH2C RNF122 RNF130 RNF34 RNLS ROM1 RPGRIP1L RRAD RSPH10B2 S100A4 S1PR3 SALL1 SAMD1 SAMD11 SAMD4A SASH1 SCAMP2 SCG3 SCLT1 SELENOP SEMA3F SERPINA3 SERPINA5 SERPINH1 SERTAD1 SF3B2 SH2D7 SH3BGRL3 SH3PXD2B SHB SHROOM1 SLC17A9 SLC25A1 SLC25A16 SLC27A6 SLC30A9 SLC35A1 SLC44A3 SLC44A5 SLC45A3 SLC4A11 SLC4A2 SLC5A11 SLC6A9 SLC7A2 SLC8A3 SLCO3A1 SLCO4A1 SMG5 SMTN SNX31 SOWAHC SOX10 SP1 SPATA12 SPATA13 SPP1 SRGAP1 STEAP3 SUN2 SYNGR2 SYNM TARBP1 TASP1 TBC1D20 TBX6 TCERG1 TEAD2 TECTA TFEB TGFB1 TGIF1 TICAM1 TJP3 TLCD2 TLE3 TMC6 TMC8 TMED1 TMEM102 TMEM185B TMEM255A TNFRSF10D TNFRSF12A TNIP2 TOB2 TP53I3 TPK1 TPRA1 TRIM33 TRIM47 TRIM8 TRIP10 TRMT11 TRPC1 TSPO TTC23 TTC38 TTR U2AF2 UBALD2 UNC13C UNC5B UPF1 UST VASP VAT1 VEZT VPS37C VPS37D VWA1 WDFY2 WDR6 WDR62 WFS1 WSCD1 ZBED6 ZBTB12 ZBTB40 ZBTB49 ZFP36L1 ZMYM6 ZNF14 ZNF184 ZNF223 ZNF23 ZNF254 ZNF449 ZNF511 ZNF554 ZNF596 ZNRF2 ZRANB3 ZSCAN12 ZXDC

Column: 41398_2018_319_MOESM2_ESM.xlsx-Supplemental_Table_10-Unnamed_2
Caption: We also used brain tissue from the parietal cortex from sporadic FTLD-TDP (n = **1**)  Supplemental Tables 1-12
Genes (1345): A2M A4GALT AASDHPPT ABCA2 ABCA5 ABCB9 ABCC12 ABCD2 ABCG2 ABHD11 ABHD14A ABHD16A ABL2 ACKR1 ACOT4 ACSBG1 ACSL6 ACSS1 ACTR10 ACTR1B ACTR5 ACVR2B ADAM20 ADAM8 ADAMTS17 ADAMTS2 ADAMTS6 ADAMTS9 ADCK1 ADGRA2 ADGRB1 ADGRB2 ADGRE2 ADGRG6 ADGRV1 ADO AFAP1L2 AFF4 AGAP1 AHCTF1 AHI1 AIMP2 ALDH1A1 ALDH1A3 ALPK1 ALPL AMN1 AMZ2 ANAPC7 ANGEL1 ANKHD1 ANKMY2 ANKRD13D ANKRD18A ANKRD24 ANKRD28 ANOS1 ANP32E AOC2 AP2M1 AP5S1 APBA2 APC APLNR APOL3 AQP1 AQP4 AQP6 ARFRP1 ARHGAP17 ARHGEF28 ARHGEF4 ARID5A ARID5B ARL4D ARPC1A ARPP19 ARRDC3 ASAP2 ASB13 ASCL1 ASRGL1 ATAD1 ATG16L1 ATG5 ATL1 ATOH7 ATOH8 ATP11A ATP11B ATP1A2 ATP2B1 ATP2B4 ATP5F1A ATP5F1C ATP5MC3 ATP5PB ATP6AP2 ATP6V0D1 ATP6V0E2 ATP6V1D ATP6V1E1 ATP6V1E2 ATRNL1 AUNIP B3GALT2 B3GALT4 B3GALT6 B9D1 BAALC BABAM1 BAD BAG3 BAP1 BAZ1A BAZ2A BBOF1 BBS7 BCAR1 BCAS2 BCL6 BEST1 BFSP1 BIN1 BIRC3 BNIP2 BRD3OS BRINP2 BRSK1 BRSK2 BST2 BTBD6 BTG1 C1QB C1QC C1QL1 C1QTNF6 C1R C2CD2 C4A C4B CA12 CA4 CAB39L CACNA1G CACNA1H CACNB3 CALB1 CALCOCO2 CALCRL CALHM5 CALM2 CALML4 CAMK2A CAMK2G CAPN5 CAPZA2 CARD11 CARTPT CASKIN1 CASP10 CASP2 CASP7 CATSPERG CAVIN3 CBFB CBX6 CC2D2A CCDC136 CCDC22 CCDC43 CCDC77 CCDC87 CCKBR CCM2L CCNDBP1 CCNY CD300A CD44 CD47 CD99 CDC42 CDC42EP4 CDC50B CDCA7L CDH12 CDH4 CDK12 CDK14 CDK16 CDK17 CDK18 CDK2 CDK5 CDK5RAP3 CDKN1A CDT1 CEBPB CEBPD CEP128 CEP76 CERS5 CFAP20 CFAP53 CFAP74 CFL1 CFLAR CGNL1 CGREF1 CHI3L1 CHMP3 CHP1 CHRNA2 CHRNB1 CHST10 CHST3 CHSY3 CIAO1 CIBAR1 CINP CIPC CISD1 CLEC14A CLEC2L CLIC1 CLK2 CLMN CLN6 CMYA5 CNN3 CNOT6 CNOT6L CNRIP1 CNTFR CNTNAP3 COL19A1 COL20A1 COL21A1 COL25A1 COL26A1 COL4A1 COL4A2 COL5A1 COL5A3 COL9A1 COMMD2 COPB1 COPS3 COPS7A COQ10A COX10 COX5A COX7A1 COX7A2 COX7B COXFA4 CP CPAMD8 CPD CPED1 CPLX1 CPLX2 CPNE3 CPNE9 CPT1A CRELD2 CRISPLD1 CRLF1 CRTC2 CRTC3 CRYAB CRYM CSF1 CSF2RB CSMD2 CSNK1D CSPG5 CTDP1 CTNNA2 CTNNAL1 CTNNBIP1 CTSC CTXND1 CXCL12 CXCL14 CXCR4 CXXC5 CYP4X1 CYS1 CYTH3 DAGLA DBNDD1 DBX2 DCAF15 DCAF8 DCN DCTN2 DDAH2 DDHD2 DDIT4 DDX20 DEAF1 DENND1B DENND2C DERL1 DGCR6L DGKD DGKZ DHDDS DHRS7B DIPK1B DIRAS2 DIS3L DLK2 DMAC1 DMXL2 DNAAF5 DNAJB2 DNAJC27 DNAJC28 DNAJC4 DNAJC5G DNAL1 DNALI1 DNASE1L1 DNM1L DOCK9 DPP4 DPYSL2 DPYSL3 DRC2 DSC2 DSE DSEL DTD2 DUSP9 DVL2 DYNC1LI1 DYNLT1 E2F1 ECI2 EDN3 EDNRA EEF1E1 EFCAB13 EFHD2 EGFL7 ELL2 ELOVL7 ELP6 EMC3 EMCN EML3 EMP1 EMP3 ENHO EP400 EPHA2 EPHB1 EPHB6 EPM2A ERCC1 ERGIC1 ESRRG ETV1 EXOC6 EXOC7 EXTL1 EXTL2 EYA1 F2R F7 FAABTP FABP3 FAM110C FAM114A1 FAM131B FAM13B FAM149A FAM168A FAM181B FAM184B FAM204A FAM219B FAM221A FAM32A FAM78A FAT1 FBLN2 FBLN7 FBXO16 FBXO27 FBXO28 FBXO9 FCGR1A FCGR2A FCGR3A FCHO2 FEN1 FERMT2 FEZ1 FGD6 FGF13 FGFR3 FH FHOD3 FKBP14 FKBP8 FKBP9 FLNC FLVCR1 FLYWCH2 FNDC3A FNDC4 FNDC5 FNIP2 FOXK2 FPR1 FRMD6 FRMPD1 FRMPD3 FRZB FSTL3 FSTL4 FTSJ3 FUNDC1 FXR1 FYRD1 G3BP1 GABRD GABRE GABRG3 GADD45B GADD45G GALNT15 GALNT16 GALNT9 GALNTL5 GAREM2 GASK1B GATAD1 GATD1 GBA2 GDE1 GFM1 GFRA2 GIMAP6 GJB5 GLCE GLRB GMEB2 GMPR GNA11 GNA13 GNAL GNG11 GNG12 GNG3 GNG7 GOLGA6L4 GPC1 GPCPD1 GPR37L1 GPR6 GPR88 GPRIN3 GRIA4 GRIK1 GRK2 GRM3 GSS GSTM2 GTF2A2 GTF2H1 GTF2IRD1 GTF3A GXYLT2 GYG2 HAMP HAPLN1 HAUS8 HBQ1 HCN4 HEBP1 HECTD3 HELB HELZ2 HERC4 HID1 HILPDA HINT2 HIRA HMGN1 HMOX2 HNMT HOMER2 HPSE2 HR HRC HRH1 HSD11B1 HSF4 HSPA12B HSPA6 HSPA8 HSPB1 HSPB8 HSPBAP1 HSPBP1 HUNK ICA1 ICAM1 ICE2 ICMT IFI16 IFITM1 IFITM2 IFITM3 IFRD2 IFT57 IFT81 IGDCC4 IGF1R IGF2 IGF2R IGFBP5 IGFBP7 IGSF21 IKZF5 IL18BP IL1R1 IL4R INIP INO80D INSR IQSEC1 IQSEC3 IRAG2 IRF7 ISCA1 ISG20 ISLR ITFG1 ITGB5 ITIH2 ITIH5 ITM2A ITPK1 ITPKB ITPKC ITPRIP JAK3 JAKMIP3 JAM2 JKAMP JMY JPH3 KAZALD1 KBTBD4 KCMF1 KCNH3 KCNH7 KCNIP3 KCNJ10 KCNJ14 KCNJ16 KCNK1 KCNK2 KCNK9 KCNN1 KCNS3 KCTD12 KCTD20 KCTD4 KDM4B KDM5A KIAA1328 KIF21A KIF5A KIF9 KIFC2 KLF11 KLF13 KLF5 KLHDC2 KLHDC3 KLHL22 KMT5A KNDC1 KPNB1 KRABD4 KRI1 KRT222 KRT5 KSR2 LACC1 LAMTOR3 LANCL3 LARP4 LARP6 LASP1NB LBHD1 LBR LCP2 LEPROT LEPROTL1 LGALS1 LGALS3 LGI1 LHFPL3 LIMK1 LIMK2 LMAN1 LMO2 LMO3 LNX1 LPIN1 LPL LRCH4 LRFN2 LRRC17 LRRC20 LRRC27 LRRC4 LRRC4B LRRC75A LRRFIP2 LRRK2 LRRN3 LSM6 LYNX1 LYPD6 LYPLA1 LYRM4 LZTFL1 MAN2A2 MAOB MAP2K3 MAP2K4 MAP3K2 MAP3K8 MAP7 MAP9 MAPK14 MAPK8 MAPK9 MAPKAP1 MARVELD1 MARVELD2 MAS1 MAZ MC4R MCAT MCC MCHR1 MCOLN1 MCRS1 MCTS1 MDC1 MDH1 MED28 MED31 MEIS3 METTL21C METTL9 MFF MFGE8 MGA MGLL MGST3 MKLN1 MLKL MLXIP MMAA MMD2 MMS22L MOB1A MOB1B MOB3C MOSPD1 MPEG1 MPPED2 MR1 MRAS MREG MRPL16 MRPL21 MRPL40 MRPL47 MRPL57 MRPL58 MRPS17 MRPS18A MRPS33 MSANTD3 MSH6 MSI1 MSL3 MSRB3 MT1E MT2A MTCH2 MTHFD2 MTMR11 MTSS2 MTX2 MVP MXD3 MYCT1 MYO18A MYO9B N4BP2 N4BP3 NAA25 NAA40 NAB1 NABP1 NADSYN1 NAGA NANP NAP1L3 NAP1L5 NAPA NAPG NAV3 NAXE NBEAL2 NCAM1 NCAN NDC1 NDOR1 NDRG3 NDRG4 NDUFAF6 NDUFB3 NDUFS1 NDUFV3 NECAB3 NECTIN3 NEK9 NELL1 NEU4 NEUROD6 NEXN NFASC NFIL3 NFKB2 NFRKB NFYB NFYC NGEF NGRN NHSL1 NICN1 NIPA2 NISCH NKTR NLRX1 NME5 NMT2 NOL3 NOL9 NOS1AP NOVA2 NPM2 NPTX2 NPY5R NQO1 NRBF2 NRCAM NREP NRIP1 NRP2 NT5C3B NT5DC3 NT5E NTM NTN4 NTNG2 NUDT11 NUDT16 NUDT22 NUFIP2 NUP188 NUP205 NUTF2 NXPE3 OCIAD1 ODF2 ODF2L OLFM2 OLFM3 OPA3 OPN3 OPRK1 ORMDL1 OSBPL11 OSMR P2RY12 P2RY13 PABPC4 PAG1 PAH PAK2 PAK6 PALM PAMR1 PAQR8 PARD6A PARP3 PAX7 PAXBP1 PBX1 PCDHAC1 PCNX4 PCSK2 PCTP PDCD10 PDCD2 PDE6D PDE7B PDGFB PDHB PDYN PEG10 PELI3 PEX13 PFDN1 PGBD5 PGM5 PHC3 PHTF2 PHYH PHYHIPL PHYKPL PIAS3 PIGA PIGK PIGX PIH1D1 PIK3R4 PIM1 PIP5K1A PIPOX PKD1L2 PKD2 PKMYT1 PKN1 PLA2G5 PLAAT4 PLCE1 PLCXD2 PLD6 PLEKHF2 PLEKHM2 PLK1 PLOD1 PLOD3 PLPPR1 PLS3 PLSCR1 PLXDC1 PML PNMT PNP POLD1 POLG POLR3F POLR3G PPAT PPEF1 PPIA PPIP5K2 PPM1F PPP1R12C PPP1R18 PPP1R3B PPP1R7 PPP2R5B PPP2R5C PPP3CA PPP6R2 PPRC1 PPWD1 PREX2 PRKAB2 PRKCSH PRKD1 PROSER1 PRR13 PRRC1 PRRT3 PRSS53 PRX PSD PSD2 PSMA5 PSMB5 PSMD14 PSME3IP1 PSMG1 PSPC1 PTCHD4 PTGES2 PTN PTPA PTPN12 PTPN2 PTPN5 PTPRR PTPRS PTRHD1 PVALB PXN PYGL PYGM PYM1 R3HCC1 RAB11FIP3 RAB13 RAB20 RAB21 RAB27A RAB29 RAB37 RAB40B RAB40C RAB6A RACGAP1 RAD54L2 RALGPS2 RAMP2 RAMP3 RAPGEF4 RARB RASA2 RASIP1 RB1CC1 RBFOX3 RBM28 RBM7 RC3H1 RCOR1 RCSD1 RDH11 REEP2 RELA RELL2 RETREG3 RFX2 RFX3 RFX5 RGS12 RGS5 RGS6 RHOBTB1 RIMKLA RIMS2 RIT1 RLBP1 RNASET2 RNF14 RNF157 RNF8 ROBO3 ROCK1 ROM1 ROPN1B RPE RPL37 RPS6KA4 RPS6KL1 RPUSD1 RRAGA RRBP1 RRP8 RRS1 RSL1D1 RSRC1 RTL8A RTN4R RTN4RL1 RUNDC3A RUNX2 RWDD1 RXFP1 S100A8 S100A9 S100PBP S1PR3 SAE1 SAFB2 SALL2 SALL3 SART1 SBNO2 SCAMP1 SCARA3 SCARA5 SCG3 SCG5 SCN1B SCN9A SCRN3 SDC3 SDF4 SEC14L2 SEC23A SEC63 SEL1L3 SELENOW SEMA3F SEMA3G SEMA4A SEMA4C SEMA5B SENP5 SEPHS1 SERF1B SERTAD2 SESN2 SESTD1 SF3B1 SF3B2 SF3B3 SFT2D2 SFXN1 SFXN5 SGMS2 SGSM2 SGTB SH2D3C SH3BP2 SH3GLB2 SH3PXD2B SHANK3 SHD SHISAL1 SHROOM2 SIAE SIMC1 SIRAL1 SIRT1 SKIDA1 SKP1 SLC11A1 SLC13A5 SLC1A5 SLC20A1 SLC22A10 SLC25A15 SLC25A29 SLC25A3 SLC25A30 SLC25A32 SLC25A33 SLC25A45 SLC25A46 SLC25A5 SLC26A11 SLC27A4 SLC29A4 SLC2A11 SLC35A1 SLC35C1 SLC35F1 SLC35F2 SLC35F3 SLC35F5 SLC35G1 SLC38A5 SLC39A1 SLC39A10 SLC39A8 SLC40A1 SLC49A4 SLC60A1 SLC66A1 SLC6A1 SLC6A11 SLC6A13 SLC7A1 SLC7A10 SLC7A2 SLCO3A1 SLCO4A1 SMAD1 SMAD3 SMAD4 SMAD9 SMC5 SMG1 SMG6 SMIM19 SMIM43 SMIM45 SMOC1 SMUG1 SNAP25 SNN SNRNP25 SNRNP48 SNTA1 SNX14 SNX21 SNX24 SOAT1 SOCS2 SOCS3 SORT1 SP1 SPA17 SPAG7 SPATA13 SPATA2 SPEF1 SPHK2 SPOCK1 SPON2 SPOUT1 SPR SPRN SRD5A1 SRSF2 SSBP4 SSH2 SSH3 SSTR2 ST3GAL6 ST6GALNAC6 STAG3 STAMBPL1 STARD8 STARD9 STAT3 STAT5A STAU2 STK24 STOM STRN4 STUM STX1A SUCLA2 SUGP2 SUMF2 SUPT6H SURF1 SYNDIG1 SYNE3 SYNGR1 SYS1 SYT14 SYTL2 TAC3 TACC3 TAF10 TAGLN2 TAOK2 TAP1 TATDN2 TBC1D15 TBC1D2 TBC1D23 TBC1D4 TBCCD1 TCEAL1 TCEAL7 TDG TDRD9 TEK TENM1 TET1 TGFB3 TGFBR1 TGM2 TGOLN2 THBD THBS1 THOC7 THSD1 TIMP1 TIMP2 TIPARP TJAP1 TLR2 TM7SF3 TM9SF2 TMED5 TMEM126B TMEM131L TMEM150C TMEM169 TMEM17 TMEM176A TMEM176B TMEM191C TMEM200B TMEM215 TMEM229B TMEM255A TMEM38A TMEM50A TMEM70 TMEM81 TMIGD3 TMT1B TNFAIP1 TNFRSF10B TNFRSF1A TNFSF10 TNIP1 TNIP2 TNK2 TNKS TNNT1 TNRC6B TNS1 TNS3 TP53I13 TPGS2 TPM3 TRAF5 TRAPPC13 TRIB1 TRIM17 TRIM37 TRMT10C TRPC3 TRUB1 TSFM TSLIG3C TSNAX TSPAN2 TSPO TSPOAP1 TTC1 TTC28 TTYH3 TUNAR TVP23C TXNDC17 TXNDC9 TYMP TYRP1 TYW5 U2AF1L4 UBAC1 UBE2D1 UBE2E3 UBE2G2 UBE2L6 UBE3C UBE4B UBL7 UBXN4 UHRF2 ULK3 UNC13C UNC13D UPF1 UQCRC1 UQCRQ UROS USHBP1 USP47 USP48 USP54 USP8 VANGL1 VASH2 VASN VAT1L VAV3 VBP1 VGLL4 VILL VMA21 VPS45 VPS51 VSIG4 VSNL1 VTA1 VWA7 VWC2L VWF WBP11 WDR13 WDR17 WDR45 WHRN WIPF3 WNT7B WNT9A WWC1 WWC2 XKR9 XPNPEP3 YIPF1 YTHDF1 ZBTB16 ZBTB25 ZBTB5 ZC3H7B ZC3HAV1 ZDHHC5 ZDHHC8 ZFAND2B ZFP14 ZFP3 ZKSCAN8 ZMAT2 ZMAT4 ZMYND11 ZNF157 ZNF233 ZNF234 ZNF25 ZNF264 ZNF274 ZNF292 ZNF329 ZNF33B ZNF385A ZNF385D ZNF418 ZNF423 ZNF460 ZNF507 ZNF544 ZNF547 ZNF567 ZNF577 ZNF583 ZNF626 ZNF710 ZNF813 ZNF827 ZNF829 ZNF831 ZNF98 ZSCAN1 ZSCAN18 ZSCAN30 ZSWIM3 ZXDB

Column: 41398_2018_319_MOESM2_ESM.xlsx-Supplemental_Table_10-Unnamed_3
Caption: We also used brain tissue from the parietal cortex from sporadic FTLD-TDP (n = **1**)  Supplemental Tables 1-12
Genes (153): ABCB1 ABCC12 ABCG2 ADAMTS2 ADGRG6 AGPAT2 ALDH1L2 ALPL ANTXR1 ARHGEF28 ARL4D ARPP19 ARRDC3 ATG16L1 ATP1B1 BAG1 BCL7A BEND5 CAVIN3 CCDC80 CGNL1 CH25H CISD2 CITED2 CNGB1 COL5A3 COL9A1 CSKMT CSMD2 CTNNB1 CYCS DCAF13 DLX2 DUSP6 EARS2 EMCN ENSA EPHB1 FAT1 FBXO9 FBXW7 FGF13 FHL2 FKTN FOS FRMD6 GALNT16 GJD2 GMIP GRID2 GRIK1 GXYLT2 HAPLN1 HMGN2 HPSE2 HRH3 HS3ST1 HSPA12B HSPB3 HSPBP1 IGFBP6 ITGA7 ITM2A IVNS1ABP JKAMP KAZALD1 KCNK1 KLF4 KRABD4 LBH MCHR1 MCM6 MCOLN1 MECOM MFGE8 N4BP2 NAP1L5 NEUROD6 NPTX2 NR4A1 OSTN PEX5 PHC3 PIGN PLCG1 POU2F1 PPP2CA PRKAB2 PROM1 PRSS35 PSD2 PUS7L RALGPS2 RC3H1 RELL2 RGS4 RIOK1 RRN3 SCARA3 SCN9A SERHL2 SETD3 SF3B1 SGMS2 SGSH SH3BP1 SH3BP2 SHE SLC13A5 SLC25A1 SLC26A11 SLC2A12 SLC30A5 SLC40A1 SMG6 SMIM43 SNAP25 SNRK SPATA2L SPON2 ST6GALNAC1 TAC1 TAMALIN TAS2R3 TESC TEX9 TIMM17A TINCR TMEM167B TMEM221 TMEM38A TMEM41A TNS3 TRIM27 TRPC3 TTC32 TYW5 USHBP1 USP49 UTRN XPO4 ZNF385A ZNF442 ZNF446 ZNF468 ZNF471 ZNF623 ZNF660 ZNF687 ZNF766 ZNF780A ZNF831 ZXDA

Column: 41398_2018_319_MOESM2_ESM.xlsx-Supplemental_Table_10-Unnamed_4
Caption: We also used brain tissue from the parietal cortex from sporadic FTLD-TDP (n = **1**)  Supplemental Tables 1-12
Genes (1676): AAGAB AAK1 AARS1 ABCA1 ABCA10 ABCA3 ABCA5 ABCB9 ABCC12 ABCC8 ABCF3 ABCG4 ABHD10 ABHD12 ABHD3 ABHD4 ABHD5 ABL1 ABLIM2 ABTB1 ACADSB ACAT2 ACKR3 ACLY ACOT4 ACSF2 ACSL6 ACTL6B ACTR1A ACTR1B ACTR6 ADAM11 ADAM17 ADAM22 ADAM23 ADAMTS15 ADAMTS9 ADCY1 ADCY7 ADGRL1 ADGRL3 ADIRF ADORA1 ADSS2 AFF1 AFF4 AFG3L2 AHNAK AJUBA AK4 AKNA AKT3 ALDH1A3 ALPK1 AMIGO1 ANAPC1 ANAPC15 ANAPC16 ANAPC5 ANAPC7 ANK1 ANK3 ANKH ANO6 ANXA1 ANXA2 ANXA6 AP1AR AP2A1 AP2M1 AP3M1 APBA2 APBB1 APEH APPBP2 AQP4 AREL1 ARF5 ARFGAP3 ARFGEF2 ARHGAP18 ARHGAP31 ARHGAP44 ARHGAP45 ARHGAP6 ARHGEF11 ARHGEF2 ARID5A ARIH2 ARL6IP6 ARL8B ARMC8 ARMCX3 ARMCX5 ARPC1A ARPC1B ARRDC3 ARSJ ASAH2B ASB13 ASB8 ASH2L ASXL2 ATAD1 ATG13 ATG16L1 ATG2B ATG4D ATG9A ATL3 ATOH8 ATP10D ATP13A2 ATP1A1 ATP1A3 ATP1B1 ATP2B2 ATP2B3 ATP5F1A ATP5F1B ATP5F1C ATP5MC1 ATP5MC3 ATP5PD ATP5PO ATP6V0D1 ATP6V0E1 ATP6V1A ATP6V1C1 ATP6V1D ATP6V1E1 ATP6V1G2 ATP8A2 ATR ATRN ATRNL1 AUH AVIL B3GNT5 B4GALT1 B4GALT6 BABAM1 BACE2 BAG3 BAIAP2L2 BBOF1 BBOX1 BBS7 BCAP29 BCAR3 BCAS2 BCAT2 BCCIP BCL10 BCL6 BDH1 BECN1 BEND6 BEX4 BEX5 BIRC3 BLTP3B BLVRA BMF BMP2K BNC2 BNIP2 BOC BPNT2 BRAF BRSK1 BRSK2 BTF3L4 BTG1 BTG3 C1QB C1QC C1R C1S C2 C2CD5 C5AR1 CA12 CABP1 CACFD1 CACHD1 CACNB1 CACNB4 CACNG2 CADPS CADPS2 CALCOCO2 CALR CAMK2B CAMK2G CAMTA1 CAMTA2 CAPN1 CAPNS1 CAPS2 CARHSP1 CARMIL2 CASD1 CASP1 CASP4 CASP7 CASP8 CASS4 CBFB CBX7 CCAR2 CCDC18 CCDC184 CCDC25 CCM2 CCNDBP1 CCNE1 CCNG1 CCNI CCR5 CD14 CD151 CD163 CD164 CD180 CD300A CD302 CD4 CD40 CD53 CD93 CD99 CD99L2 CDC14A CDC27 CDC42SE1 CDK14 CDK16 CDK5 CDKL2 CDKN1A CDKN2AIP CDS1 CEBPB CEBPD CELSR2 CEND1 CEP63 CERT1 CFAP206 CFAP263 CFAP36 CFLAR CGAS CHD1 CHGA CHIC1 CHM CHML CHORDC1 CHST11 CHST3 CHSY1 CISD2 CKAP5 CKMT1A CLASP2 CLCN4 CLCN6 CLEC18B CLEC2L CLIC1 CLSTN3 CLTC CMTM3 CMTM6 CMTM7 CNN2 CNN3 CNNM1 CNTNAP1 COL18A1 COL19A1 COL1A1 COL6A2 COL8A1 COLGALT1 COPG1 COPS3 COPS4 COPS7A COQ3 COQ4 CORO2A CORO2B CORO6 COX5A COX5B COX6C COX7A1 COX7A2 COX7B COXFA4 CP CPEB3 CPLX1 CPLX2 CPNE3 CPNE4 CPNE9 CPVL CREG1 CREM CRHBP CRTAC1 CSF1 CSF2RB CTBS CTDSP2 CTSS CTTNBP2NL CXCL16 CYBA CYBRD1 CYC1 CYP2B6 CYP2E1 CYP2U1 CYRIB CYTH2 DAB1 DAD1 DAGLA DAP DCAF8 DCHS1 DCLK1 DCTN1 DCTN2 DCTN3 DCUN1D2 DCUN1D4 DDHD1 DDHD2 DDIT4 DDIT4L DDR2 DDX1 DDX25 DDX41 DDX46 DENND2A DENND2B DEPDC5 DESI2 DGCR2 DHPS DHX30 DHX34 DHX57 DIAPH2 DIRAS1 DISP1 DLAT DLD DMD DMXL1 DMXL2 DNAJB1 DNAJB4 DNAJB6 DNAJC18 DNAJC27 DNAJC3 DNAJC6 DNM1 DNM1L DNM3 DNMBP DOCK3 DOCK6 DOHH DOK1 DOP1B DPP8 DPYSL3 DROSHA DSC2 DSE DTD1 DTWD1 DTX3L DUSP18 DYNC1H1 DYNC1I1 DYNC1LI1 DYNLRB1 DYNLT3 DYNLT5 DYRK3 E2F1 EBP ECHDC3 ECPAS EDA EEF1A1 EEF1AKMT3 EFNA5 EFNB1 EFR3A EHBP1L1 EHD1 EHD2 EIF1B EIF2AK1 EIF4E2 EIF4EBP1 EIF4G3 EIF5A2 ELAVL4 ELF1 ELF4 ELOA ELOVL4 ELP3 EMILIN1 EMILIN3 EML2 EML6 EMP1 EMP2 EMP3 ENGASE ENO2 ENTPD3 ENTPD4 ENY2 EPB41L1 EPB41L2 EPB41L3 EPHB6 EPM2AIP1 EPS15 EPS8 ERBB2 ERCC4 ERLEC1 EVA1B EVC EXOC3 EXOSC5 EXTL2 EYA2 FAAH FADS6 FAH FAHD2B FAM107A FAM111A FAM131B FAM216A FAM221A FAM234B FAM3C FAM81A FAR2 FARSB FBLN7 FBXL15 FBXO25 FBXO30 FBXO8 FBXO9 FCGR1A FCGR2A FCGR3A FCGRT FCHO1 FERMT2 FERMT3 FGD3 FGD4 FGF12 FGF14 FGF2 FGF9 FGFR1 FGL1 FGL2 FIBP FIS1 FKBP14 FKBP3 FLNA FLRT3 FLT3 FLVCR2 FN3K FNDC10 FNDC3A FNDC3B FNDC4 FOCAD FOXJ1 FOXO1 FOXRED1 FPR1 FRAS1 FRMD4A FRS3 FSD1 FTL FTSJ1 FXR2 FXYD7 FYB1 FYCO1 FYRD1 FZD1 FZD7 G3BP1 G3BP2 GABARAPL1 GABPB1 GABRA1 GABRB2 GABRD GABRE GAD1 GAD2 GADD45G GALNT10 GALNT11 GARNL3 GAS7 GBA2 GBP2 GCC1 GDI1 GDPD1 GEM GFRA2 GGA3 GIGYF1 GIMAP2 GINS2 GIPC1 GJA1 GLG1 GLIS3 GLRB GLRX2 GLS2 GMCL1 GMFG GMNN GMPR2 GMPS GNA12 GNA13 GNAI3 GNB5 GNG12 GNG3 GNG5 GNL1 GOLGA2 GOSR2 GOT1 GOT2 GPALPP1 GPCPD1 GPD1L GPI GPLD1 GPR12 GPR158 GPR21 GPR4 GPR85 GPRASP2 GRAMD1B GRIA3 GRIP1 GRIPAP1 GRK3 GSK3A GSK3B GSTA4 GTF3C6 H1-2 H1-5 H2AC11 H2AC20 H2AC6 H2AJ H2BC18 H2BC21 H2BC5 H3-5 H3C4 HABP4 HACD4 HAGH HAP1 HARS1 HBS1L HCCS HCK HCLS1 HCN1 HDHD2 HEATR5B HEBP2 HECW1 HENMT1 HERC1 HERC2 HEYL HFE HGFAC HIBCH HIC1 HID1 HINT1 HK2 HLTF HLX HMG20A HMOX1 HMOX2 HNRNPF HPF1 HPS5 HR HS6ST2 HSPA12A HSPA1A HSPA1B HSPA5 HSPA6 HSPB1 HYLS1 ICA1 ICAM1 ICAM3 ID4 IDH3A IDH3B IDH3G IFI16 IFITM2 IFITM3 IFRD1 IGFBP5 IGLON5 IKBIP IKZF1 IL10RA IL1R1 IL4R IL6R IMMT INA INPP5F INPP5J IPCEF1 IPMK IQGAP2 IQSEC3 IREB2 IRF1 IRGQ ISCA1 ISCU ISOC1 ITFG1 ITGA10 ITGA5 ITGAL ITGAV ITGB8 ITPRIP ITPRIPL2 JAG1 JAKMIP1 JUN KANK1 KANSL3 KAT7 KATNB1 KAZALD1 KBTBD3 KCMF1 KCNA1 KCNA2 KCNAB1 KCNAB3 KCNC2 KCNC3 KCNE4 KCNJ11 KCNS2 KCNS3 KCTD11 KCTD12 KDM1B KHK KHNYN KIF1A KIF21A KIF3A KIFAP3 KLC2 KLF15 KLF6 KLHDC2 KLHDC3 KLHDC9 KLHL3 KLHL42 KLHL6 KRT222 KYAT3 LANCL1 LAT2 LATS2 LCMT1 LCP1 LCP2 LFNG LGI2 LGI3 LHFPL2 LIMK1 LIMK2 LIMS1 LIN7B LIX1 LMAN2L LMBR1 LMF1 LNP1 LOC102723728 LONRF3 LOXL2 LOXL3 LPCAT4 LPGAT1 LPP LRAT LRIF1 LRP10 LRP8 LRPPRC LRRC20 LRRC3 LRRC40 LRRC42 LRRC49 LRRC58 LRTM2 LSM11 LTBP1 LTBP2 LTBR LYN LYNX1 LYPD1 LYRM4 LYRM7 LYRM9 MAD2L1 MAFF MAGEF1 MAML2 MAOA MAP10 MAP2K7 MAP3K12 MAP3K8 MAP3K9 MAP4K2 MAP7D1 MAP7D2 MAP7D3 MAP9 MAPK10 MAPK8IP3 MAPK9 MAPKAPK2 MAPKAPK3 MARCHF1 MARCHF3 MARCHF6 MAS1 MAT2B MBIP MBNL3 MBTPS2 MCF2 MCL1 MCM4 MCMBP MCRS1 MDFIC MDH1 MDH2 MDK MEAF6 MED13 MED31 MERTK METRNL MFN1 MFNG MFSD6 MGST1 MGST3 MICU3 MID1 MID2 MIGA1 MIGA2 MKKS MKNK2 MLF2 MLKL MLST8 MMP14 MOAP1 MOB1A MOB3A MOB3C MORC4 MOV10 MPV17 MPZL1 MR1 MRFAP1L1 MRPL2 MRPL37 MRPL4 MRPL42 MRPL58 MRPS17 MRPS9 MSN MSR1 MSX1 MT-ATP6 MT-ATP8 MT-CO2 MT-CYB MT-ND2 MT2A MTCH2 MTHFD2 MTMR11 MTMR4 MTMR7 MTX3 MYBBP1A MYC MYD88 MYH7B MYL6B MYO15A MYO1F MYO5A MYOF MYOZ3 MYPOP MYSM1 N4BP3 NABP1 NABP2 NADK2 NAE1 NAIP NALCN NANOS1 NAP1L2 NAP1L5 NAPA NAPEPLD NAPG NARS1 NAXE NCALD NCBP2 NCF4 NCKIPSD NCR3LG1 NDEL1 NDRG3 NDRG4 NDUFAF5 NDUFAF6 NDUFB1 NDUFB10 NDUFB5 NDUFB8 NDUFB9 NDUFC1 NDUFS1 NDUFS2 NDUFV1 NECAB1 NECAP2 NECTIN2 NEDD4 NEFH NEFM NEGR1 NF1 NFAM1 NFATC1 NFATC2 NFE2L2 NFIL3 NFKB2 NFKBIZ NGEF NHSL1 NIBAN1 NIBAN2 NICN1 NID1 NIF3L1 NIPAL2 NIPSNAP1 NIPSNAP3A NIT2 NKIRAS1 NLN NME5 NME6 NMI NNT NOD1 NOMO1 NOXA1 NPL NQO1 NRBP1 NRIP3 NRN1 NRSN2 NT5C2 NTHL1 NTN4 NUAK1 NUDT22 NUFIP2 NUP133 NUP62 NUP98 NUPR1 NXN NXPH2 NYNRIN OAT OCEL1 OCIAD1 ODC1 OGDHL OLA1 OLFML2B OPA1 OPN3 OPTN OR2W3 ORC2 ORC4 OSBPL10 OSBPL11 OSBPL1A OSER1 OSMR OSTN OTUB1 OTUD4 OTUD7A OTULIN OXR1 P4HA1 PABPC3 PABPC4 PAFAH1B1 PAFAH1B2 PAIP2 PALLD PANK1 PANX2 PAQR9 PARD3 PARD3B PARD6A PARG PARM1 PARP2 PARVB PARVG PBXIP1 PCDHGA10 PCDHGA11 PCDHGA2 PCDHGA3 PCDHGA5 PCDHGA6 PCDHGB3 PCDHGB6 PCDHGB7 PCF11 PCMT1 PCP4 PCP4L1 PCSK1 PCSK2 PCSK5 PDE4A PDHB PDK4 PDLIM1 PDLIM3 PDLIM5 PDP1 PDS5B PDZD7 PEA15 PELI1 PELI3 PEX11B PEX5L PFDN4 PFKM PFKP PGBD4 PGGHG PGK1 PGP PHB2 PI4K2B PICK1 PIGX PIH1D1 PIK3AP1 PIK3CB PIK3R5 PIN1 PIP4P1 PITPNA PITRM1 PJA2 PKM PKNOX1 PLAAT4 PLAGL2 PLAUR PLBD2 PLCB1 PLCB3 PLCE1 PLEK PLEKHA1 PLEKHA4 PLEKHB2 PLEKHF2 PLEKHG1 PLEKHG2 PLIN2 PLOD1 PLOD2 PLP2 PLPP5 PLPP6 PLSCR1 PLSCR4 PLTP PLXDC2 PLXNB2 PMS2 PNKD PNMA3 PNMA8B PNP PNRC2 PODN POLR2K POLR3F POP7 POPDC3 PPIA PPIC PPIP5K2 PPM1H PPME1 PPP1R11 PPP1R15B PPP1R18 PPP1R2 PPP1R3B PPP2R2B PPP2R5D PPP3CA PPP4C PPP4R3A PPP5C PPP6R2 PRDX2 PREP PREPL PRKACA PRKACB PRKAG1 PRKAR1A PRKAR1B PRKCE PRKCZ PRKD3 PRKG1 PRKRA PRKX PRMT7 PRMT8 PRPF19 PRR5 PRRT2 PRX PSD4 PSMA4 PSMA5 PSMB2 PSMC2 PSMC6 PSMD12 PSMD3 PSMD7 PSMG3 PTAR1 PTBP3 PTGES2 PTPN1 PTPN13 PTPN5 PTPRC PTPRN2 PTTG1IP PVALB PXDC1 PXN PYCR1 PYGL RAB11FIP1 RAB11FIP5 RAB13 RAB20 RAB29 RAB31 RAB32 RAB37 RAB3A RAB3GAP2 RAB3IL1 RAB6A RAB6D RAB8B RABEPK RABGGTA RABL2B RAD23A RAD50 RANBP1 RAP1B RASAL3 RASGRF1 RASSF1 RASSF8 RAVER2 RBFOX1 RBFOX3 RBM11 RBM12B RBM14 RBM47 RBM7 RBMS2 RCAN2 RCOR3 RDH10 REEP2 REL RELA RELL2 REPS2 REST RET RETREG2 RFLNB RGP1 RGS1 RGS4 RGS7 RHBDF2 RHBDL3 RHOBTB2 RHOT2 RIMKLA RIN3 RINT1 RIPK2 RIT1 RITA1 RMND1 RMND5B RNF114 RNF122 RNF135 RNF14 RNF149 RNF157 RNF169 RNF208 RNF220 RNF26 RNF41 RNF8 RNFT2 RNMT RNPS1 ROGDI RP2 RPH3A RPL29 RPN2 RRAS2 RREB1 RSPO2 RTCA RTF1 RTN4 RUBCNL RUFY3 RUNDC3B RWDD2A RWDD2B S100A10 S100A16 S1PR1 SACK1G SAMD10 SAMD12 SAMD9L SAMSN1 SANBR SAT1 SBF2 SBNO2 SCAF11 SCAI SCAMP1 SCAMP5 SCIN SCN1A SCN1B SCN2B SCN4B SCN8A SCRN3 SDAD1 SDC2 SDHA SDS SEC23A SEC61A1 SEC61A2 SECISBP2 SELENOH SELENON SEMA3D SEMA7A SENP2 SERBP1 SERF2 SERP1 SERPINA1 SERPINE1 SERPINE2 SERPINH1 SERTAD1 SERTAD3 SERTAD4 SETD4 SEZ6L2 SFMBT2 SFT2D2 SGIP1 SGMS2 SGSH SGTB SH2B2 SH2B3 SH2D4A SH3GLB1 SH3RF3 SH3TC1 SHC1 SHD SHMT2 SIPA1 SIRT5 SIX5 SKIC2 SKIC3 SKIC8 SKP1 SLA SLC11A1 SLC12A5 SLC12A7 SLC16A1 SLC16A7 SLC16A9 SLC1A5 SLC22A3 SLC24A2 SLC25A1 SLC25A11 SLC25A12 SLC25A16 SLC25A3 SLC25A30 SLC25A36 SLC25A4 SLC25A40 SLC25A43 SLC25A46 SLC26A2 SLC27A4 SLC29A3 SLC2A10 SLC2A11 SLC2A12 SLC2A4RG SLC2A5 SLC30A1 SLC30A10 SLC30A9 SLC33A2 SLC35B4 SLC36A1 SLC36A4 SLC38A1 SLC3A2 SLC44A3 SLC45A1 SLC4A10 SLC4A8 SLC52A2 SLC6A15 SLC6A17 SLC7A11 SLC7A2 SLC7A5 SLC8B1 SLC9A1 SLFN11 SLITRK3 SLU7 SMAD1 SMAD4 SMIM30 SMO SMYD2 SNAP23 SNAP25 SNAP91 SNCB SNRPN SNTB1 SNU13 SNX14 SNX18 SOCS3 SOWAHB SOX4 SP100 SPAG6 SPATS2L SPHK2 SPI1 SPNS2 SPOCK2 SPPL2B SPRED1 SPRY1 SPTLC3 SPTSSB SPTY2D1 SQSTM1 SRGAP1 SRGN SRPK2 SSBP3 ST3GAL3 ST8SIA1 STAC2 STAT4 STAU2 STC1 STK17A STK17B STK38 STK39 STN1 STOM STON2 STPG1 STRADA STRBP STS STUB1 STX1B STX2 STXBP1 STXBP2 STXBP5L SUCLA2 SUCO SULT4A1 SUPT16H SURF2 SUSD5 SV2A SVIL SVIP SWAP70 SYNC SYNJ1 SYP SYPL2 SYT12 SYT3 SZRD1 TAB2 TAB3 TAF4B TAGLN2 TANGO2 TARBP1 TASP1 TATDN3 TBC1D10B TBC1D2B TBC1D30 TBCC TBK1 TCEA1 TCEA2 TCEAL2 TCEAL6 TCEAL7 TCEAL8 TCEAL9 TCIRG1 TECPR1 TENT5A TENT5C TEP1 TES TESC TEX261 TFEC TGFBR2 TGFBR3 TGIF1 TGM2 THAP2 THBD THBS1 THEM4 THEM6 THOC5 THOP1 TIMM17A TIMP1 TIPARP TLE3 TLR1 TLR2 TLR4 TLR5 TLR6 TMCO4 TMED5 TMEM100 TMEM106A TMEM170A TMEM176A TMEM176B TMEM183A TMEM222 TMEM25 TMEM26 TMEM43 TMEM47 TMEM51 TMEM63B TMOD3 TMX1 TMX4 TNFAIP3 TNFRSF10B TNFRSF10D TNFRSF11B TNFRSF1A TNPO1 TOB2 TOGARAM1 TOMM40 TOMM70 TOR1AIP2 TOX2 TP53I13 TP53I3 TPD52 TRAF3IP2 TRAPPC11 TRAPPC13 TRIM22 TRIM23 TRIM3 TRIM37 TRIM38 TRIM4 TRIM44 TRIM56 TRMT9B TRPC3 TRPS1 TSEN34 TSKU TSNAX TSPAN5 TSPO TSPYL5 TTBK2 TTC13 TTC19 TTC21B TTC28 TTC39A TTC39B TTLL4 TUBA4A TUBB2B TUBB6 TUBG1 TUBG2 TUBGCP3 TUSC2 TWSG1 TXLNA TXNDC16 TYMP UBC UBE2L6 UBE2N UBE2Q1 UBE2V2 UBE4A UBE4B UBL4A UBL7 UBLCP1 UBR3 UBXN6 UCHL5 UCP2 UFSP2 UGDH UNC5A UNC80 UQCRB UQCRC1 UQCRC2 UQCRFS1 UQCRH UQCRHL UROD UROS USF1 USP19 USP32 USP33 USP37 USP38 USP48 USP53 USP9Y UXS1 VAMP1 VAMP5 VAMP8 VAPB VARS1 VASP VCL VDAC3 VGLL4 VIM VMA22 VPS11 VPS33B VPS36 VPS41 VPS4B VPS50 VSNL1 VSTM5 VWA5B2 VWA7 VWC2 WAS WASF2 WBP1L WDR1 WDR12 WDR6 WDR7 WDR75 WEE1 WNK2 WWTR1 XBP1 YAP1 YBX1 YBX3 YEATS4 YPEL3 YPEL4 ZBTB10 ZBTB2 ZBTB7A ZC3H12C ZC3HAV1 ZDHHC17 ZFAND2B ZFAND3 ZFAND6 ZFHX3 ZFP14 ZFP36L1 ZFYVE27 ZFYVE9 ZIC2 ZIC5 ZMAT4 ZNF117 ZNF217 ZNF223 ZNF25 ZNF274 ZNF33A ZNF365 ZNF385B ZNF436 ZNF468 ZNF516 ZNF581 ZNF701 ZNF761 ZNF821 ZNF844 ZNRF2

Column: 41398_2018_319_MOESM2_ESM.xlsx-Supplemental_Table_11-Supplemental_Table_11_Differential_expression_of_the_328_genes_identified_in_stem_cell_models_in_PSP_brains_compared_to_normal_controls
Caption: We also used brain tissue from the parietal cortex from sporadic FTLD-TDP (n = **1**)  Supplemental Tables 1-12
Genes (327): ABLIM1 ACACB ACSL4 ADAMTSL1 ADCY2 AGRN AKAP6 AKAP7 AKR1C2 ALCAM ANK2 APC ARG2 ARHGAP36 ARHGEF6 ARPP21 ARRDC3 ASIC2 ATP1B1 ATP6V1A ATP6V1G2 ATP8A2 ATRNL1 B3GALNT1 B3GALT2 BEX5 BRINP1 BRINP3 BTBD3 BTBD8 C1QL2 C1orf216 C22orf42 C4A CACNA2D3 CADPS CALB1 CALCRL CALM1 CCDC152 CD200 CDH13 CDH18 CDH23 CDH7 CDH8 CELSR1 CEP15 CFC1 CHGB CHL1 CHN2 CHODL CHRDL1 CLCN4 CNR1 CNTN1 COL15A1 COL19A1 COL6A1 COL6A2 COL7A1 CPXM1 CRABP1 CROCC CRYZ CSMD3 CSRNP3 CX3CR1 CXADR CXXC4 CYRIA DACH2 DCBLD2 DCLK1 DDR2 DGCR8 DIRAS2 DIRAS3 DNAJC12 DNAJC6 DNM3 DOK6 DOT1L DPYSL3 DSP DUSP6 EFNB1 EMB EPHA5 EPS15 ERBB4 ESRRG EYA4 FAM234B FGD4 FGF14 FLNA FOSL2 FRMPD4 FRRS1L GAA GABRA2 GABRA4 GABRA5 GABRB1 GABRB2 GABRB3 GABRG1 GABRG2 GAD2 GALC GAP43 GDF5 GLRA2 GNAL GNB4 GNG2 GNPTAB GOLGA8O GPR26 GPR50 GPR85 GREB1L GRM5 GRM7 GUCY1A1 GUCY1B1 H2AJ HCN1 HELZ2 HPCA HPCAL4 HSD17B10 HSD17B2 IFIT5 IGSF9 INA INPP5F ISLR ITFG1 ITGBL1 ITM2A KCNA4 KCNAB1 KCND2 KCNMB2 KIDINS220 KIFAP3 KLHDC10 KLHL13 KLHL29 LAMA1 LAMA5 LENG8 LGI2 LHX9 LIN28B LMO3 LPAR2 LRFN5 LRP4 LRRN3 LSM11 LTBP3 LTBP4 MAMDC4 MAN1A1 MAN2A2 MAPK10 MAPK8 MARCHF1 MATN2 MCF2L2 MEF2C MEOX1 MGP MITF MLLT11 MMRN1 MRC2 MTURN NALCN NAP1L2 NAP1L3 NAP1L5 NAPB NCALD NECAP1 NETO1 NFATC4 NINL NRBP2 NRIP3 NRP1 NRP2 NRXN1 NSF NTNG2 NTS NUP210 OBSCN OPCML OXCT1 P2RY1 PAK3 PARP8 PCDH10 PCDH11X PCDH7 PCP4L1 PCSK1 PDYN PGGHG PGM2L1 PJA1 PKIA PLCXD3 PLEC PLEKHG4B PLK2 PLPPR1 PLPPR4 PLPPR5 POLE PPFIA2 PPP1R14C PPP1R1A PPP2R2C PREPL PRICKLE2 PRKACB PRSS56 PTCHD4 RAB27B RAB33A RAB3C RAB9B RAP1GDS1 RAPGEF4 RBFOX1 RCAN2 REEP1 RELN REPS2 RGS2 RGS4 RGS7BP RIMKLA RIMS1 RSPO3 RTN1 RUNDC3B RXRG SCAND3 SCG2 SCG5 SCN2A SCN3A SEMA3C SEMA3D SEMA3E SEMA5B SERINC1 SERPINF1 SGIP1 SIM1 SLC12A7 SLC16A14 SLC17A6 SLC2A13 SLC6A1 SLC6A17 SLC7A6 SLC8A3 SLITRK2 SMPD3 SNAP25 SNAP91 SNCA SPOCK2 SPOCK3 SPP1 SST ST6GAL2 ST8SIA3 STK32A STMN2 SV2A SYT1 SYT13 SYT4 TAC1 TAFA2 TEAD3 TIMP3 TMEM196 TMEM35A TMOD2 TNIK TNNC1 TNR TONSL TPBG TPD52L1 TRHDE TTLL3 TYW3 UBASH3B VEGFA VSNL1 VSTM2A VWA5A WSB2 XDH XKR4 XPR1 ZCCHC12 ZIC1 ZIC3 ZNF229 ZNF300 ZNF540 ZNF572 ZNF667 ZNF804A ZNF91
